Source: Rummagene, which extracts columns of genes from supplementary tables. Genes are given as human symbols even where the study used another organism, and not in the table's order.

Genes (6): GAPDH, GFAP, MAP2, NEFL, PAX6, SOX2
Column: MOL2-17-647-s003.docx-3-Gene_name
Caption: imaged using Chemidoc (Bio‐Rad). All antibodies used for western blotting are listed in Table **S1**  Table S1. List of antibodies used for western blotting. Table S2. List of antibodies used for immunohistochemistry. Table S3. Whole‐mount and CUBIC clearing buffer compositions. Table S4. List of primer sets used for qPCR  Click here for additional data file

Paper: PMC10061278
